Gene lists read by software from the paper's tables and supplementary files (Rummagene). Names were converted to human gene symbols, whatever the organism studied; row order is not kept.

Genes (5): TNFSF13B, IL17A, IL6, CD40LG, CXCL9
Column: fneur-13-1012857.nxml--Unnamed_0
Caption: with and without an ovoid lesion, PV ≥ 3, or a typical CE lesion (**Table 2**)  Multivariate analysis of radiological findings among MS patients using cytokine/chemokine levels in CSFLack of ovoid lesionIL-17AAPRILCXCL9BAFFIL-6CD40LPV < 3No nodular/ring CE

Paper: PMC9530286
